Paper: PMC7884029
Source: Rummagene, which extracts columns of genes from supplementary tables. Genes are given as human symbols even where the study used another organism, and not in the table's order.

Column: ACEL-20-e13290.nxml--Gene_symbol
Caption: of years of life expected in individuals aged 70 years and born in the 19**3**  Replicated proteins that correlate with longer survivallog(HR) cPI3KLKB1MMP7B2MCKMEPHA2PLA2G2AGDF15UNC5CCST3CD48TNFRSF6B
Genes (12): B2M CD48 CKM CST3 EPHA2 GDF15 KLKB1 MMP7 PI3 PLA2G2A TNFRSF6B UNC5C
